Paper: PMC12659518 (part 1 of 3)
Source: Rummagene, which extracts columns of genes from supplementary tables. Genes are given as human symbols even where the study used another organism, and not in the table's order.

Column: 12964_2025_2526_MOESM1_ESM.xlsx-raw_data-Gene_names
Genes (2372): PPIH, EHBP1L1, PSMD8, GALNT7, PIH1D1, PRPF4, PARP1, RPS4X, SAP18, NUCLEOLIN, SAP30BP, SMU1, CHMP4B, CEP126, STX12, POLR2H, POLR2I, CGGBP1, SUCLG2, TAF10, SMYD4, C8orf33, TBC1D15, UBE2D3, MAP2K2, CTSB, IMPDH2, JAKMIP3, TM9SF4, GAR1, PSMG2, AK1, ABCF2, HYOU1, TOR1AIP2, RPL37A, C12orf57, PRKCI, SND1, WAPL, MAGEA4, RBM26, AGTRAP, HNRNPL, EFHD2, UBAP2L, ALDH1A3, DGKA, ATOX1, SEC23IP, NOP14, PCID2, MARCKSL1, SPMAP2L, OSTC, UAP1, C9orf78, DCHS1, AASDHPPT, AKAP12, ZNF326, U2SURP, SNRPD1, STAT1, MYO1C, KRT18, ATP5MK, NAPA, LMNB1, GPATCH4, MTDH, MCM4, VKORC1, IDH3G, NOSIP, NCAPG, MRPL15, PKM, OTUB1, RPS16, GLRX5, STX10, TRIM25, COTL1, PAWR, SMC1A, PGK1, NDUFS8, KHSRP, DAZAP1, API5, MRPL47, CBX5, PUS1, CARM1, PTCD3, AHCY, ZNF207, ADAR, RAB7A, BAG2, NUP98, HNRNPUL1, NIBAN1, APEH, MRPL12, UPF1, ACO2, STT3B, PGLS, LRRC59, HSPB1, PLAUR, IWS1, SPC24, PPIA, ADSL, CTBP2, SHC1, MAT2B, ATP6V1B2, ACOT9, TACO1, MRPL2, PRPS1, ZNF428, CLIC4, SPR, EIF5B, PSMC2, TMC6, OR3A3, BCOR, MAFA, DCTN4, HSPA14, EIF2S1, GEMIN5, RALY, DNM2, FERMT2, AK2, CLPX, KIF15, SUPT20HL1, HNRNPH1, PCNP, RPL15, UBE2T, TRMT10C, PSMD3, EIF4H, UBE2O, PDHB, RPE, MVB12A, TCEA1, MBOAT7, AP2B1, LAMTOR1, SLC30A7, TIMCC, NHLRC2, POLR1G, KIAA1210, HSPA9, EXOSC4, SFXN1, ATP13A1, YBX1, GRIPAP1, RPS17, CMAS, TUBB6, PFAS, LSM3, NOP56, RSRC2, NNT, LRP1, DIS3, H4C1, PTPN12, TMEM33, ILK, TTLL12, BAIAP2, TGM2, VPS13A, CTPS1, RET, PDXK, SON, CLPB, NUCKS1, TAGLN2, CBX3, CCDC86, CIBAR1, CUL7, PPA2, YBX3, ILF3, RPS27, XPOT, EGFR, ALDH9A1, SART1, LUZP1, COPA, CLTB, KIFC1, RPL7, RB1CC1, CIAO1, CRX, COPG1, PPIE, PRKACA, CTSD, RRP9, ZNF787, HDAC2, BTF3L4, NCBP2, UBA1, ETFB, SUCLG1, CCDC50, CLINT1, NUP133, NUDCD1, ABHD14B, POLD1, ZNF318, DSTN, VPS37B, SEC23A, RPLP1, TPD52, BCLAF1, RIN1, AIMP2, CHORDC1, TAF15, MFN2, TBCE, PSMB1, TPR, OTUD6B, SURF6, TXNDC9, DYNLL1, INA, SRSF11, RPL13A, VAPA, TYMS, UFD1, MBD3, CPSF6, NUP93, UQCRFS1, MRPL21, CUL4B, EHD1, SYAP1, HGS, NASP, PFDN1, LSM6, FLOT2, ENO2, TPP2, RPL7A, PAICS, MEA1, ROMO1, UQCRC1, NSDHL, FEN1, CKAP4, UBE2K, NRDC, ERP44, TKFC, PABPN1, DDX46, YWHAZ, MED20, RIOX2, ZNF706, RPL19, ARK2N, ITGB4, RPS5, LUC7L3, ATP6V1E1, CNP, SLC7A5, TXLNA, HNRNPU, FASN, NUP214, SMARCC1, ALYREF, BMP1, TIAL1, SORD, ACSL3, STMN2, TBL3, KEL, ALDH18A1, PRMT5, EMC1, HINT1, MRFAP1, DYNC1H1, PFKM, GADD45GIP1, LSM2, AFG3L2, TMOD3, NMBR, CYB5B, RPL9, AKR1A1, DPYSL3, RPL13, DHX9, YIPF5, PDIA4, PLP2, SSBP1, SDC1, NSUN2, NUF2, PSMF1, TXLNG, IRF2BPL, SRP14, MXRA7, EBP, CCDC12, PAFAH1B3, SCAMP3, RNPS1, FKBP2, HADHA, GART, DOHH, NUP37, MEAK7, AIP, BUB3, TRMT1L, KIF7, PPIL3, MIF, SNX2, PPP1R18, TUBB, NPEPPS, TRA2B, FHL2, PSMA6, SBDS, NPTN, SEC61B, CD59, NPLOC4, ATL3, MRPL49, TPRX1, NGDN, AHSA1, PPAN, ELOVL1, GPD2, ATP5MG, MACROH2A1, RPAP3, ESYT1, ISY1, REXO2, ALDH3A2, PTCD1, STAM, GUK1, RPS6KA3, NCSTN, TSPAN5, CLCC1, DYNLL2, CBX8, RPS23, SLK, PELP1, PPAT, DBI, RPL29, TOMM22, RABEP1, APMAP, MAP4, NUP88, SHMT2, TIMM9, NCOA5, TRIP12, DPM1, RARS1, WDR43, EWSR1, CCDC51, SKP1, GDA, DDI2, LGALS1, HNRNPH3, COPZ1, OAT, DST, BCAM, PDCD11, DENR, HPRT1, PURA, HSPH1, PYM1, CAAP1, KIF2A, RANBP2, GRB2, RAP2B, DYNC2H1, UCHL5, BAG6, PAGE5, EIF3D, TPT1, LMO7, PTGR3, GRM5, SLC25A3, RFC4, FNDC3B, COPS4, PTPN23, SSR3, TXNDC5, PCNA, IRF2BP2, DUSP12, WARS1, MRPS14, CPD, CLUH, CFL1, NTMT1, USP10, TGOLN2, MALT1, ZC3HAV1, RNF20, RUFY1, CRACR2A, RRP12, RAB10, TMCO1, STT3A, GLG1, RPL3, DCTN2, P4HA1, HMGB1, HLA-C, ACAA2, TRIP13, RAD54L2, MSN, INTS3, SYNJ2BP, SLC3A2, PDLIM4, COX4I1, TPM3, RHOC, MRPL24, YTHDF2, SMS, EEF1D, ATP5PD, RPS21, VPS35, M6PR, FSCN1, COX5B, ME2, EEF1B2, PRPF3, TBL1XR1, UBE2I, PUF60, SPAG9, DNHD1, HARS1, CDC73, PEA15, QTRT1, NUP35, RSL1D1, UMPS, ACTR2, RPL11, EIF2S2, MTSS1, FUS, FUBP3, EBNA1BP2, SP3, TPM2, ANXA7, RPS29, POLR2A, MPG, CPOX, NDUFV1, HNRNPLL, BTF3, CCDC63, LDLR, RPL34, CLTC, TACC3, CAD, WASF2, STX8, EIF3L, NRP1, HMGA1, TMED7, WDR5, CS, CTNNA1, TRIM28, CAPZA2, SERPINB6, PGRMC2, OCIAD1, SUN1, MOCOS, SAR1B, RFT1, HSPA4L, SMARCB1, NONO, EIF3I, SYT8, SFPQ, ERVFRD-1, WBP11, USP4, ABRACL, RAB34, TIMM13, HAGH, VPS25, ERMN, SLTM, POLR2C, MTCL2, ACSL4, NT5DC1, MCM7, DIABLO, MLF2, CAPZA1, ATP5F1C, UBE2S, NDUFA8, DARS2, FUBP1, PES1, SNX1, ENG, VARS1, TUBB8, DTD1, PFN1, CHEK1, SRP19, UROS, IK, LRPAP1, SYT5, PPP2R2A, SQSTM1, SLC75A1, TIMM50, MAN2B1, C1QBP, HCCS, GMPPB, BRIX1, DDX17, GTF2B, MFAP1, SOAT1, COPS3, RAB8A, EEF2, DSP, FKBP1A, DDX27, LANCL2, BAX, FABP5, DDOST, PIN4, SH3GLB1, EIF5, ITGA5, MYO18A, ITGB5, SART3, SRSF1, ERLIN1, SRP9, TSN, GMPS, CAPRIN1, LRIG2, TMX1, CEP290, FAM120A, EIF4A1, GTF3C5, SLC4A1AP, CNOT10, CD2BP2, RPA3, ITGA2, GTF2F2, IMPA1, WTAP, GUCY1B1, SPART, CBR1, NTPCR, BNIP1, PGAM5, LAMP1, AP2M1, CARS1, FIS1, U2AF2, UBE2M, TOR1AIP1, SLC7A1, MYH9, MCMBP, CKAP5, ATP6V1G1, ARHGAP18, NIFK, ATL2, SEC23B, CLPP, ITGA3, PDZD2, PSMC1, COPG2, DNAJC3, SEC24A, LACTB2, NRAS, ARPC1B, RIOK2, NUP107, RBM25, PPA1, NAA50, PSMG1, HNRNPF, PABPC1, SEC31A, CDK1, STAU1, POFUT1, FASTKD4, LAMA5, PCBP1, CLTA, NUDT5, PML, PSMB5, RAB6A, SGTA, SEPTIN9, SLC35F6, HSD17B4, PPP1R12A, THOC1, DNMT1, ADAM9, N4BP3, PSMA5, IKBKG, NELFE, SEPTIN11, VTA1, CHMP2A, SNU13, SRP72, RPS19, STIP1, MYG1, PPP1R8, UBR4, ECHS1, COA7, WDR12, MESD, ZC3H15, SMC3, ACACA, BLTP1, RBM27, ANXA4, CIP2A, SMNDC1, SEC11A, LUC7L, IER3IP1, PPP1CB, CHMP5, DHPS, GOT2, ARFGAP2, PDE12, PPP1CA, PFKFB4, HNRNPC, SUCLA2, RPL35, PUM1, CD44, IMP3, TARDBP, LRPPRC, MELTF, PRRC2A, PDLIM2, DUSP3, PSMC6, ALDH1B1, RAB21, HDGF, ATP5F1B, FIP1L1, RPL22, PMPCA, CCDC22, FAM111A, LAMB1, ANPEP, SEC24B, DSG2, HEXIM1, FTO, COPE, CNOT2, GSR, SLC25A13, MLKL, PVR, PSMC5, THUMPD3, JUND, NUP43, REEP5, RPS13, DCP1A, FAM227A, TNPO1, APEX1, SEPHS1, UBTF, PRPS2, PPP2R1B, GGCT, ARL1, C12orf43, CDC5L, VASP, UGP2, SNRNP70, GDI1, FIBP, UBQLN1, ACTL6A, GCHFR, DLST, DAP3, CAT, NOC4L, SNAP23, DDX56, PRKDC, DYNC1LI2, ANXA5, RAP1A, CAVIN1, PPM1G, USP5, ZMPSTE24, SNAPIN, DDX42, MED15, EIF4G1, GAPVD1, ELAVL1, NENF, RBM12, FLOT1, MAP7D1, DHX29, DCTD, DDX39A, S100A2, DCTN1, HSPE1, ATP6V1H, PPP1R7, RBM28, MEPCE, RPN2, EIF3H, JUN, CORO1B, MGST1, EDC3, EXOSC8, KIF1C, AGPS, FTSJ1, TFB2M, ADH5, LGALS3BP, ANP32A, ACIN1, SLMAP, RPL10A, HACL2, RAB12, TES, BCAR1, MACF1, ZFR, NARS1, RNF14, RAD21, PPP1R9B, SLC25A5, FH, TUBA1C, DNAJC11, TFAM, PSMD12, ITGA6, MED29, UBA6, TUBB3, MMS19, NOL11, TTI1, SRP54, CAMLG, ATP6V0D1, HSD17B12, NDUFS3, RHOG, SNRPC, RDX, CCT3, RBM10, CCT5, PHF23, SUMF2, ARF4, SUPT6H, SRPRB, LASP1, CDK6, CCAR1, PNN, ABCE1, CERS2, CLIP1, EPRS1, SF3A3, PNP, ZNF483, TUBB4A, NDUFB1, GFUS, SERPINB1, H1-5, ERO1A, KLC2, FLVCR1, SOD1, PSMB2, DPP9, RNF111, RANGAP1, DOCK7, MTHFD2, SH3GL1, FARSB, SPOUT1, NAMPT, G3BP2, IDH3A, OGT, EXOSC10, ENY2, PRNP, PCBP2, MTHFD1, SSR4, CMPK1, SEH1L, SACM1L, LUC7L2, DNPH1, SLC2A1, AP1B1, ZMYM3, FBLL1, UNC45A, TLR9, PEX14, NMD3, CTBP1, CNN2, CALR, MCCC2, GRSF1, PPP2R1A, GPX1, TCOF1, MSTO1, RABGGTB, KRI1, DNAH10, TSLIG3A, FLNC, ERCC6L, MRPS18B, RAN, BSG, GYG1, EHD4, AIMP1, CDC37, STOM, TSEN34, NACA, ABCA7, SZRD1, LAMTOR5, XPO5, NXF1, RPS8, POGZ, TBL2, EIF3A, EIF2B2, DUT, PRMT3, MED30, SMARCA5, BCAS2, ELAVL3, CNN3, KPNA1, MRPL44, ADD2, DDB1, RRS1, GPS1, FGD3, TMSB4X, GATAD2A, PFN2, DNAJB1, DDX47, EIF1AD, AARS1, DNAJC7, PSIP1, TDRD15, TRIP6, SF3B4, XPO7, NOLC1, PLRG1, LIMA1, KATNAL2, C5orf22, MAGED2, MYH10, RPF2, NUMA1, AAAS, WDR36, CENPE, ABCF1, AKAP8L, RPS27L, SNRPA1, CCDC6, SUGP1, TIMM44, SAFB, SNX3, LONP1, NT5E, MTHFD1L, YAP1, PRKCSH, PSME1, SARS2, ERLIN2, EPHA2, GEMIN4, PGD, TOMM34, ATP5PF, RAB1A, NAXE, UGDH, OPA1, GRHPR, LZTS2, EIF3G, UBA5, POLDIP3, RPS15A, PSME2, CTTN, SLC25A11, PUS7, PSMA2, TERF2IP, UBE2V2, CISD2, HTATSF1, AP1G1, UBE2E1, XPO6, MLEC, UACA, EXOC4, MRPS31, HNRNPH2, TUFM, ZNF639, CDV3, EEA1, CAPNS1, ITPA, RTN4, NMRK2, HK2, PIN1, MRPS28, BABAM2, PSMD4, GOLGA1, MRPS17, SNW1, EPPK1, PSMD6, FBXO22, MSH2, ZC3H18, TELO2, ATXN2L, HMGB2, ERBIN, UBE2V1, MRPL48, PTPN11, FAM3C, LMNB2, COA4, CHD4, LARP4, NDUFA5, FAF2, ATR, HCFC1, AK4, MDN1, MISP, KRT9, PDAP1, GNB1, TCP1, UBA3, TMED10, NIT2, TMEM43, DDX18, CSTF1, SEC24C, ACAA1, TOMM40, PHF21A, ADHFE1, LDHA, MRPS22, SRSF9, THBS1, BZW2, NUDCD2, DHX30, TXNRD1, PAPOLA, AXL, GFM1, TIMM10, PRDX5, OGFR, ESD, PYCR2, AAR2, SRSF2, BCCIP, ARPC4, STK10, RPS11, USP15, PKD1L2, TMX3, IGF2BP3, DDX1, GOLGA2, SLC16A1, TXNDC17, ELP1, EDF1, TRMT1, EXOSC7, SPAG5, SNX5, ACADVL, COL10A1, SUGT1, BUD31, SDHB, MSH6, LRRFIP1, TSLIG3B, MTA2, PRCC, HNRNPDL, XAB2, S100A16, PRPF8, KARS1, SNRPE, TCHH, EIF3M, TWF1, CNOT11, CSTB, PRDX2, CFL2, CAPN1, ACTR1A, EXOSC5, CIAPIN1, SF3B2, RPS14, SPTAN1, GALK1, GAPDH, RPL17, FRG1, SAMM50, ALDH16A1, NDUFS7, WDR74, PLEKHA6, KIF26B, EEF1G, VMA21, TTC1, DDX39B, GCN1, GOLGB1, SARM1, PFDN5, PAFAH1B1, RIPOR1, MPHOSPH10, RHOA, AHCTF1, STRAP, CATSPERT, SYCP3, IMPDH1, PARVA, DPYSL2, LRRC47, TJP2, TRA2A, YWHAG, MRPL14, PNO1, MANF, MT-ATP8, CNOT12, DCUN1D5, DIAPH1, PRKCD, COX7A2, TAX1BP3, PPFIBP1, ETFA, GRWD1, IPO5, MIX23, EIF3F, TSR1, ARHGAP1, MRPL46, NAGK, BAIAP2L1, HSPD1, HCN2, FKBP8, PAK2, EIF2AK2, MCAM, WDR18, PSMC4, FBL, SRSF7, PBK, BYSL, NCLN, HDLBP, LSM14A, PQBP1, TMF1, ATG4B, RAB14, ZFP91, CALB2, BICD2, CCT6A, PLOD2, PACSIN2, NCEH1, PSMD2, GALNT1, MYOF, BASP1, PDIA6, PRDX4, CEBPG, EIF4A3, IDE, S100A13, TKT, TBCA, COPS2, HIP1R, RPL27A, SF3A1, NUFIP2, EIF4ENIF1, NCDN, NME1, CPNE3, COX20, TWF2, CTSZ, PRIM2, RALA, FKBP10, KY, ATP6V1A, TXN, TIGAR, PSMC3, TUBGCP2, NUP155, MAP4K4, NPC1, VDAC1, ILF2, RPN1, GPKOW, INPP5F, PHF6, PFDN2, DTX2, DAAM1, USO1, DCTPP1, PDHA1, WDR77, EFTUD2, HSPBP1, NUP205, EDC4, KRT10, CSRP1, WDR6, ENO1, ANXA6, IGF2R, PTPN1, KRT2, ACP1, RHOT2, PTBP1, MOV10, RPS9, RPL31, DLD, GNAI3, XRCC5, CNPY2, KTN1, MAPRE1, HEXB, SCN7A, IL18, FASTKD2, PSMD5, EIF4A2, AGRN, EGLN1, PPID, MTCL1, GPI, TSG101, MT-CO2, ARMH1, RPS6, AATF, CIRBP, HNRNPM, STAT3, SEC22B, OGA, EIF3K, ARHGDIA, NDUFS1, PARK7, AHNAK, SRRT, DYNC1I2, LMAN2, RPA1, RPL30, CCT8, RUNDC1, TMEM109, IGF2BP2, ZPR1, MMGT1, CTNND1, CSE1L, PSMB3, CORO1C, TOP1, LAMP2, LEO1, ZYX, ACAT2, AMY2A, EIF4E, HNRNPD, PRDX3, THRAP3, EMG1, CWF19L1, HSP90AA1, PTMS, NOC2L, HAT1, RNF113A, NHERF2, LYAR, IST1, DNM1L, P3H1, PYGB, USP9X, PSMB6, VAMP5, RUVBL1, SMG9, FLII, RNPEP, VBP1, XRN2, ELOC, L1CAM, WDR3, PLAA, HNRNPUL2, APPL1, STX4, TTC27, EEF1E1, GMFB, CNBP, VTN, CYCS, PPIB, NKTR, ATP2A2, PXN, NCAPD2, TIPRL, YWHAQ, RPL23, PDCD6, RAB18, GCSH, PCMT1, BOP1, NAA10, RPS7, CAPN2, EXOSC6, RTCB, OSTF1, EPB41L2, HSDL2, FHOD1, RBM42, SMC4, SLC38A2, FLNB, NAP1L4, RRP1B, CDH23, DOCK4, LARP1, DDX21, PCBP3, ZCCHC8, COA6, PABPC4, COPB2, KPNA4, ATP5F1A, ARIH1, NAT10, SNRPF, MAP7D2, PPP1CC, ANKFY1, RPL36, NOL6, HNRNPR, DDX6, PMPCB, DPP3, PRMT1, ROCK2, CARHSP1, SYNCRIP, HSPA8, SNRPA, EXOSC9, SNRNP40, BFSP2, GTPBP4, ACAT1, METAP1, GET3, TNFRSF12A, NCAPH, TFRC, RETREG3, SRSF3, JPT1, PGRMC1, COPS8, RPL6, GSTP1, HSP90AB1, TRAFD1, UBXN1, ATP5MF, BANF1, MCM6, HK1, CPSF7, CD81, RPL12, TM9SF3, NELFA, ATP1B1, HNRNPAB, SPARC, STMN1, LLPH, FKBP3, RPS25, ATP5ME, ACBD3, TEX10, GMPPA, POP1, RPL8, LETM1, SYMPK, RFC2, IMMT, PCLO, SPTB, CAGE1, ADSS2, AJUBA, UBAP2, LPO, PCSK6, VAT1, PAIP1, MAVS, COLGALT1, KRT80, TRMT112, RCC1, ZNF622, RBM3, B2M, YWHAE, KPNA2, RUVBL2, GSK3B, MYCBP, LPXN, RBMS2, NUP54, WDR48, HEATR1, GIPC1, FASTKD3, RRM1, TIPIN, PAF1, CDC123, RACGAP1, PRKAR2A, HNRNPA0, ATAD3B, PGP, PSMD10, EXOC1, G6PD, LIMS1, PSMD1, KRT8, MDH2, TRAPPC3, PSMD13, SKIC8, CHMP6, QKI, ATIC, FAM209B, RANBP3, NMT1, MYL6, CDC20, PBDC1, GNPNAT1, ANP32B, AP3B1, NOL3, TPM1, SNX6, TSGA10, DHX15, SF1, STOML2, GOLIM4, VCP, TPM4, RPS18, OR6M1, COASY, RPL23A, EPN1, SRI, ATP6V1C1, SCP2, GLRX3, SUPT5H, ASF1B, SMARCA4, PDLIM1, PGM2, RTL4, MYH15, ALDOA, DLAT, BZW1, CEP43, SPATS2L, YLPM1, SNRPD2, PFKP, CD276, NDUFB10, SFXN3, RAB6C, ENAH, ANKRD30A, PACSIN3, PPP5C, POLR2B, TFG, ECH1, PRKAR1A, LIN7C, TUBB4B, MTCH2, ADNP, TALDO1, THOC6, G3BP1, CCT7, CSPG4, MYBBP1A, PDCD6IP, YKT6, UCK2, SRSF6, RPS2, OSBPL3, RTF2, NHP2, ARPC2, SLC25A24, NPC2, UBE2L3, RPL28, C1orf122, ASPH, UGGT1, STK24, RPA2, SARNP, PDCD10, CHD9, NRXN1, NOTCH4, EHHADH, ACLY, SF3B6, PSMA3, RPS24, RNF114, PGAM1, PHF3, LOXL2, EPS15L1, KIF11, MRPS25, TRAP1, SAMHD1, FKBP4, RBBP7, ARHGEF1, FARSA, NACC1, NDUFS2, ASPN, PDLIM5, GATAD2B, PDCD5, ZFAND5, MPI, CARMIL3, PSAT1, ARCN1, FDPS, C11orf98, ATXN10, RNMT, HNRNPK, HSD17B11, PEBP1, MINAR1, LSM4, METAP2, TET2, PHB2, YWHAH, EIF3E, VDAC3, GDI2, ITGB1, LAP3, SEC62, ARL6IP5, NAE1, PLCH2, DHX36, CD2AP, MAT2A, NEDD4L, ACTBL2, PITPNB, EZR, PRPF40A, SDHA, AP1S1, PREP, ROCK1, CZIB, ZC3H4, CLNS1A, MRI1, S100A10, GTF2F1, HUWE1, COPS6, RANBP1, LPP, UBR7, FXR2, CHERP, RPL27, ANXA11, RAB5A, PWP1, MRPS23, RPL21, GLS, GIGYF2, HM13, PFDN4, MTMR8, RNF40, OXSR1, MRE11, IARS1, HSPA5, ALKBH5, RPL35A, ARFGAP1, NOB1, SRM, NPM3, MCM3, SMN1, HMOX2, CCNB1, BNIPL, CFAP53, STK3, CNDP2, PSMD7, RAB32, KLC1, HNRNPA2B1, IGF2BP1, LARS1, CHAC2, SCFD1, TRIR, S100A11, ZW10, NPM1, ECPAS, ADD1, FKBP11, RCN2, DPF2, RPL5, KDM1A, SENP3, DBN1, DNAJC9, SYNPO2, CDCA3, TFB1M, CYRIB, RPL14, DIAPH3, TATDN1, PRRC2C, DCBLD2, MYDGF, ATAD3A, UQCRH, ERAP1, BLVRA, RRP15, RO60, DFFA, IQGAP1, SSRP1, SYCP1, TM9SF2, PSPC1, POLDIP2, MKI67, CSNK2A2, MCM2, GOT1, MRTO4, COPS7A, GNAS, FOSL1, DDX24, UBA2, RPL38, SAE1, KIF23, XPO1, GNAI2, TXNDC12, ACOT7, FLNA, MAP2K1, GANAB, TSC22D1, ELAC2, SRSF5, STAU2, CANX, NCBP1, RBM39, SF3B3, PSMD14, FXR1, EHD2, NOP2, CYC1, OLA1, CLIC1, PEX19, LYPLA1, CUTA, CCAR2, RPS12, SYNE2, YRDC, DCK, SLAIN2, DNAJB11, KDSR, UTRN, ERH, NECAP2, ATP5PB, YARS1, C20orf203, SPTBN1, HYPK, KNSTRN, EXOSC2, ITGA2B, CAPG, USP7, LYPLA2, CSDE1, HSP90B1, SAFB2, MATR3, GNL3, KRT1, CDKN2AIP, GRPEL1, GLO1, ASNS, PSMB4, CDK4, BCAT1, FAF1, TET1, ZNF335, IPO7, PSMD11, ANP32E, RPLP2, FKBP15, BAG3, EIF6, OXCT1, ELOB, INTS11, HADHB, PRDX6, PLK1, HLA-B, DRG1, PYCR3, GBE1, GNS, PLOD1, NAP1L1, CTNNB1, NUCB1, PPT1, CAV1, YTHDF3, AIFM1, CMC1, NUP160, ZNRD2, ARL6IP4, WDR82, PTRH2, CAPZB, EIF2A, TP53BP1, NDUFB5, METTL2B, SS18, GTSF1, XPNPEP1, RBM15, CCNK, HGH1, STRN, CHTF18, CELF1, SMARCC2, RPRD1B, CDC42, SHMT1, MTREX, PPIF, NUP50, GSTK1, PYGL, SLC1A5, YWHAB, LIMCH1, KHDRBS1, SF3B1, BLVRB, RCC2, SRP68, XRCC6, BPNT1, CTSC, AGFG1, EPS8L2, VAPB, GNG12, TBCD, CEP170, SPATA31F3, GLYR1, PARN, PTPA, RPS3A, SCAMP2, DNAJA3, BLMH, MYO5A, QDPR, GALNT2, ARF5, MARCKS, MYADM, EIF3J, TBR1, ELOF1, TBCB, S100A4, CHMP4A, ATP1A1, SDCBP, NCKAP1, RAE1, DIDO1, ATP1B3, BROX, NUP153, NDRG1, LMAN1, GSTO1, CHP1, POGLUT3, MAK16, EIF2D, RABL3, GBF1, ADPGK, EPS15, SEPTIN7, MAP1B, PPP1R14B, RAB13, RRM2, SF3A2, TSFM, H1-10, UTP6, MKKS, MCIDAS, BCAP31, CCT2, CTNNA2, PLOD3, TMEM165, AP2A1, PNPT1, CCDC124, CNOT1, RBM8A, MPRIP, CYB5A, CRLF3, DYNC1LI1, PSME3, THOC7, ATP5PO, MRPS27, GSN, ZNF624, CDH2, HDAC1, PDCD4, HSF1, LDHB, COPS5, KIF5B, P4HB, RRBP1, PGM1, USP19, S100A6, PICALM, PRPF19, SSB, HIBADH, PHF5A, NSF, RPS28, DNAJC2, CUL1, VPS4B, DDX5, RBBP4, SCRN1, PPME1, SMC1B, ACTN1, CCDC88A, CYB5R3, CCT4, SRRM2, LTV1, NUP62, SNRNP200, PDIA3, NUDT21, DRG2, ERP29, CUL4A, TOE1, PHB1, BABAM1, UBE4B, DAD1, ANLN, CCDC40, GPRC5A, EIF2B1, LSM12, SPTLC1, PDE1C, TARS1, ARHGAP17, SLC45A2, NANS, POLR1C, STUB1, RPRD2, SMC2, CHTOP, LGR5, CPA4, KIFBP, TMED4, PSMA1, UQCRC2, SF3B5, RACK1, DNTTIP2, ARL3, IPO9, PHGDH, TSNAX, RFC3, DARS1, PFDN6, PSMA4, AKAP9, NDUFAF2, PCSK9, TK1, PAFAH1B2, SERBP1, ALDOC, PRDX1, SMARCE1, PODXL, PEX1, CBX1, IKBIP, USP14, PHPT1, RAP1B, PSMB7, IGBP1, EIF3B, RBM14, CPSF1, WNK1, NDUFV2, CALD1, PCLAF, NEDD8, PPP6C, SFN, UBL4A, PDP1, CCDC47, PLS1, SUPT16H, NHERF1, GCLM, EIF4B, ACADM, RNH1, TIMM8A, IARS2, CACYBP, FAM193A, HSD17B10, ANXA1, DIMT1, EXOSC1, CRIP2, SLIRP, ZUP1, DTYMK, DNAJC8, ACTR3, MCM5, UTP14A, NDUFA13, DKC1, PLPBP, SERPINH1, TEX264, PSME3IP1, WDR1, MRPS30, TJP1, HSPA4, HNRNPA3, ENO3, DBNL, UTP18, RECQL, CIAO2B, EEF1A2, ETF1, DECR1, NLE1, EIF4G2, VPS29, LNPEP, ANAPC7, KLC4, BOLA2, TOMM70, DNAJA2, ARMC6, SUB1, MTAP, CAND1, CFAP44, HINT2, COX17, SNRPD3, RPL4, EMD, ADI1, DNAJA1, DR1, GSS, NUP188, TAB1, CENPH, MON2, GFPT1, LMNA, IPO4, MYO1B, LAMC1, RPS3, NUDC, SH3KBP1, AKR1B1, ACADSB, VDAC2, BAK1, RBM20, RCOR1, ETHE1, MRPL13, TMED9, TOMM6, CTSA, PSMD9, GTF3C1, RAB5C, RGS10, MTPN, PLIN3, TMPO, RAB2A, ATXN2, RAB3GAP2, HMGA2, SRPRA, TLN1, NIBAN2, RPL10, CRYZ, ACTR5, VCL, THOP1, NOP58, APOO, UBE3A, SEC13, VIM, ALCAM, TIA1, RPS15, ARPC5, CWC27, ABHD10, CAVIN3, RPSA, AAMP, BID, KGD4, PTMA, ADRM1, COX5A, MOCS2, TPI1, NOP16, PRPF31, SH3BGRL3, VPS26A, GLB1, ESF1, SRRM1, RPS20, RDH11, CTSL, PPM1F, RIC8A, RPL32, ATG3, RPIA, GLOD4, RAVER1, MRPL4, RPL18, RAP1GDS1, STX7, FTSJ3, PPP2CA, KPNA3, PDLIM7, HADH, NSFL1C, CRKL, DCD, NDC1, DEK, CRK, UBQLN2, COPB1, GOLPH3, ACTN4, TCERG1, RTRAF, CAP1, UBXN4, MVP, LTA4H, YES1, ARHGEF2, ZC3H11A, RPL24, INF2, ZC3H14, KPNB1, HMGB3, CSNK2B, SPCS2, TMSB10, SLC25A22, APRT, TRIM33, CSTF2, PMM1, CAST, CSK, EIF2B3, ALDH7A1, RCN1, NAA15, CALU, PLEC, DRAP1, DDX54, MLPH, PSAP, PPP2R5E, UHRF1, MRPL43, COX6C, RPL18A, UBQLN4, GTF2I, PTGES3, PRPF6, TXNL1, TPD52L2, CHCHD3, PDS5A, DCPS, ADAM15, NELFB, RAD23B, AP3S1, NUTF2, PDCD2L, MRPS7, PPIL1, PA2G4, MDH1
